Paper: PMC11464886
Source: Rummagene, which extracts columns of genes from supplementary tables. Genes are given as human symbols even where the study used another organism, and not in the table's order.

Column: 41408_2024_1152_MOESM1_ESM.pdf-0-Target
Genes (7): CD19, CD34, CD38, IL3RA, KIT, MME, THY1

Column: 41408_2024_1152_MOESM1_ESM.pdf-1-Target
Genes (6): CD28, CD4, CD8A, NCAM1, PECAM1, SELL

Column: 41408_2024_1152_MOESM1_ESM.pdf-4-live_dead
Genes (22): CCR6, CCR7, CD14, CD19, CD24, CD27, CD28, CD33, CD34, CD38, CD4, CD86, CD8A, CXCR2, CXCR3, CXCR5, IL3RA, IL7R, KLRB1, KLRD1, NCAM1, THY1
